Source: Rummagene, which extracts columns of genes from supplementary tables. Genes are given as human symbols even where the study used another organism, and not in the table's order.

Genes (20): ATM, ATR, CHEK1, CHEK2, FANCA, FANCB, FANCC, FANCD2, FANCE, FANCG, FANCI, FANCL, FANCM, PALB2, PTEN, RAD50, RAD51, RAD51B, RAD51D, RAD52
Column: pone.0113169.s005.xls-Sheet1-Gene_symbol
Caption: 152 tumors for which none of the genes were altered (Materials and Methods and **Table S2**)  HR-deficient ovarian cancer samples as indicated by EMSY amplification and deficiencies in PTEN, Fanconi Anemia genes, RAD genes and DNA repair genes involved in HR (including ATM, ATR and CHEK1/2).(XLS)  Click here for additional data file

Paper: PMC4249855
